Paper: PMC13700423
Source: Rummagene, which extracts columns of genes from supplementary tables. Genes are given as human symbols even where the study used another organism, and not in the table's order.

Column: 12967_2026_8627_MOESM2_ESM.xlsx-TABLE_S2-Table_S2_List_of_upregulated_DEGs_in_IPH_tissues
Genes (255): ABCA1, ABLIM1, ACKR1, ACP2, ACP5, ADAM8, ADAP2, ADGRE2, ADGRF5, ADM, ANKRD33, ANPEP, APBB1IP, APOC1, APOE, AQP9, ATF5, ATP8B2, BCAT1, BTK, C1QA, C1QB, C1QC, C1orf162, C2, C5AR1, CA2, CAPG, CCL13, CCL18, CCL19, CCL3, CCL8, CCR1, CD14, CD163, CD209, CD300A, CD33, CD37, CD4, CD48, CD53, CD68, CD83, CD84, CEBPA, CEMIP, CFD, CHST13, CLDN23, CNDP2, COL12A1, CORO1A, CPVL, CREG1, CSF1R, CSK, CSTB, CTSB, CTSD, CTSG, CTSK, CTSL, CTSS, CTSZ, CXCL10, CXCL16, CXCL8, CYBA, CYBB, CYGB, CYP1B1, CYP27A1, CYTH4, CYTIP, DCSTAMP, DDX42, DOCK2, DRAM1, DYSF, EFHD2, EMILIN2, EPB41L3, EPSTI1, EVI2B, FABP4, FBP1, FCER1G, FCGRT, FCN1, FERMT3, FGR, FOLR2, FPR3, FUCA1, FXR1, GAL, GLA, GM2A, GMFG, GMIP, GNA15, GPR137B, GPR183, GPSM3, GREM1, GRN, HAMP, HAVCR2, HCK, HCLS1, HCST, HK2, HK3, HLA-B, HLA-DMA, HLA-DMB, HLA-DRB3, HMOX1, HS3ST2, IBSP, ICMT, IFI30, IGSF6, IL10RA, IL1B, IRAK1, IRF8, ITGA3, ITGAM, ITGB2, LAMP2, LAPTM5, LCP1, LCP2, LFNG, LGALS9, LGMN, LHFPL2, LILRB3, LIPA, LPL, LPXN, LY86, LY96, LYN, MAFB, MAPK13, MAPKAPK3, MARCO, MCOLN1, MCUB, ME2, MFSD1, MFSD12, MGAT1, MMD, MMP12, MMP7, MMP9, MPP1, MS4A6A, MT1G, MYO1G, NABP1, NCEH1, NCKAP1L, NPL, NR1H3, NRIP3, NRROS, OAF, OLR1, OSCAR, PARVG, PER2, PGD, PILRA, PLA2G15, PLA2G7, PLAU, PLAUR, PLEK, PLEKHO2, PLIN2, PTGDS, PYCARD, RAC2, RENBP, RGCC, RGS1, RNASE1, RNASET2, S100A8, SAT1, SCARB1, SCD, SDCBP, SDS, SERPINF1, SGK1, SIRPA, SLA, SLAMF8, SLAMF9, SLC15A3, SLC16A10, SLC16A3, SLC1A3, SLC22A17, SLC2A3, SLC2A5, SLC31A2, SLC39A8, SLC41A3, SLC7A7, SLCO2A1, SLCO2B1, SNX10, SORBS2, SPI1, SPP1, SQSTM1, SRGN, STAB1, STXBP2, TACC2, TBXAS1, TCN2, TDO2, TIMP2, TMC6, TMEM119, TMEM51, TNFRSF1B, TNFRSF21, TNFSF13B, TPP1, TPSB2, TREM2, TRPV2, TTYH3, TYROBP, UBASH3B, UCP2, ULK1, VAMP8, VMO1, VNN1, VSIG4, WAS, WRNIP1, ZMYND11, ZNF385A

Column: 12967_2026_8627_MOESM2_ESM.xlsx-TABLE_S3-Table_S3_List_of_downregulated_DEGs_in_IPH_tissues
Genes (193): ABCC3, ACOT7, ACTC1, ACTG2, ADAMTS1, ADAMTS8, ADIRF, ADRA1B, AIF1L, ALDH1B1, ALDH3B1, ANO1, AOC3, ASPN, ATOH8, ATP1A2, ATP6V1H, BAMBI, C14orf132, C1QTNF7, CALD1, CAMK2G, CAP2, CARTPT, CASQ2, CAV1, CAV2, CAVIN3, CCDC3, CCL4, CD151, CDC50B, CDH13, CDO1, CKMT2, CNN1, COL14A1, COL16A1, COL21A1, COL4A5, CPE, CPXM2, CRIM1, CRIP2, CRISPLD1, CRYAB, CSPG4, CSRP1, CSRP2, CST6, CYFIP2, CYTL1, DACT1, DACT3, DCAF7, DUSP26, ECM2, EFHD1, EXT1, FAM180A, FBLN5, FERMT2, FHL1, FHL5, FLNA, FLNC, FMOD, FOXC1, FRZB, FYB1, FYCO1, GAS6, GJA1, GLE1, GSTM3, HACD1, HEY2, HEYL, HSPA2, HSPB6, HSPB8, ID3, IGFBP6, ITGA10, ITGA11, ITGA8, IVNS1ABP, JAM3, KANK2, KCNA5, KCNK17, KCNMB1, KCTD10, KLHL42, LAMA5, LAYN, LDOC1, LEFTY2, LHFPL6, LIMK1, LIMS2, LMCD1, LMOD1, LPP, LTBP2, LTBP4, MACROH2A1, MAOB, MFAP4, MKX, MPRIP, MRAP2, MRGPRF, MTURN, MYH10, MYH11, MYL9, MYLIP, MYO1D, MYOM1, NCALD, NCKAP1, NEXN, NFIX, NIBAN1, NIPA2, NOX4, NPNT, NPTX2, NXPH3, OMD, PALLD, PAM, PARM1, PCDH20, PDE8B, PDGFD, PDLIM3, PHGDH, PID1, PKD2, PLN, PLS3, PLSCR4, PPP1R14A, PPP1R3C, PRELP, PRRT2, PRSS35, PRUNE2, PTGIS, PTPN6, RAMP1, RASL11B, RASL12, REEP1, RERG, RGS5, SBSPON, SCRG1, SFRP1, SGCA, SGCE, SHC4, SHROOM3, SLC14A1, SLC22A3, SLC24A3, SLC25A23, SLC25A4, SLMAP, SMOC2, SMTN, SOST, SPARC, SPARCL1, SPEG, SPINT2, SSPN, ST3GAL1, STK38L, SYNC, TCEA3, TCEAL2, TMEM130, TMEM47, TPST2, UPP1, VASN, WFDC1, WFS1, YAP1, ZNF385D

Column: 12967_2026_8627_MOESM2_ESM.xlsx-TABLE_S5-Table_S5_Survival_analysis_results_of_12_candidate_genes_associated_with_ischemic_events
Genes (12): ADAM8, CDC50B, COL12A1, COL21A1, CRIP2, CRISPLD1, GAS6, NCKAP1, OMD, PRELP, SFRP1, YAP1
